Source: Rummagene, which extracts columns of genes from supplementary tables. Genes are given as human symbols even where the study used another organism, and not in the table's order.

Genes (8): SIRT1 DNMT3B HDAC1 DNMT1 MECP2 HDAC6 EZH2 SMARCA2
Column: fgene-05-00345.nxml--target
Caption: First we identified, using literature information (Iorio et al., 20**1**)  List of miRNAs targeting epigenetic regulatorsMECP2TET1, TET2, TET3DNMT3A, DNMT3BDNMT1 (Indirect via SP1)DNMT3BDNMT1DNMT1 (Indirect via AOF2)EZH2EZH2/EEDBMI-1BRMHDAC6HDAC1SIRT1

Paper: PMC4186481
